Paper: PMC11850476
Source: Rummagene, which extracts columns of genes from supplementary tables. Genes are given as human symbols even where the study used another organism, and not in the table's order.

Column: 13402_2024_Article_958.nxml-Table_2-Organoid_Name
Genes (6): ARID1A, BRCA1, BRCA2, CDKN2A, SMAD4, TP53
